Gene lists read by software from the paper's tables and supplementary files (Rummagene). Names were converted to human gene symbols, whatever the organism studied; row order is not kept.

Genes (13): CARS1, CASTOR1, EPRS1, LARS1, LCK, MARS1, PAH, QARS1, SAMTOR, SLC38A9, TARS2, TM4SF5, WARS1
Column: 12276_2023_Article_1006.nxml--Unnamed_0
Caption: highly important feature for efficiently coordinating proteins and other biosynthetic and catabolic pathways (Table **1**)  Amino acid sensorsmTORC1-related amino acid sensorsLARS1Sestrin2SAMTORCASTOR1TM4SF5SLC38A9TARS2mTORC1-unrelated amino acid sensorsMARS1QARS1PAHCARS1LCKEPRS1WARS1TDO

Paper: PMC10318010
